Paper: PMC8231806
Gene lists read by software from the paper's tables and supplementary files (Rummagene). Names were converted to human gene symbols, whatever the organism studied; row order is not kept.

Column: foods-10-01370.nxml--Transcripts
Caption: and the duck gene primers were synthesized by Sangon Biotech Co., Ltd. (Shanghai, China) (**Table 3**)  Sequences, product sizes and TM values of primers for target genesKeap1ReverseNrf2HO-1SOD1GCLCGCLMCATNQO-1GSTGPXNLRP3TXNIPCaspase-1IL-18IL-6TNF-aTLR4NF-κBβ-actin
Genes (11): TNF CAT NLRP3 TXNIP IL18 TLR4 GCLC SOD1 IL6 HMOX1 GCLM
